Paper: PMC9279168
Gene lists read by software from the paper's tables and supplementary files (Rummagene). Names were converted to human gene symbols, whatever the organism studied; row order is not kept.

Column: mmc2.xlsx-Sheet1-Target_Name
Caption: Multimedia component 2
Genes (31): PARP1, PLAT, NOS2, BCL2L1, CASP1, HIF1A, ITK, IFNG, S100A9, CD209, IL2, LCN2, PPARG, IL1B, HSP90AA1, TNF, VEGFA, MAPK14, PTGS2, CASP3, HSP90AB1, PPARA, BAX, PIK3CG, MAPK8, NFKBIA, IL4, MMP3, LCK, GSK3B, CCL5

Column: mmc1.xlsx-Sheet1-Gene_Name
Caption: Multimedia component 1
Genes (154): TTPA, HSP90AA1, BCHE, TEK, TNF, RBP4, HDAC8, TTR, RORA, MAPK14, RAB5A, GLO1, ABL1, ACHE, F10, PTGS1, CASP7, INSR, PPARA, SELP, PLAT, CDK6, IL4, CASP1, CYP2C9, ELANE, CD209, DRD1, CFD, NR1I2, MAPK8, LGALS8, LGALS3, ADAM17, TBXA2R, ESR2, CES2, SEC14L2, PTPN1, PDE5A, IL1B, MAOA, CDK2, ADRA1B, IGF1, FGF1, NR1H3, SERPINA1, FGF2, F2, JAK3, AKR1C2, DRD2, NR3C1, F11, SOD2, PDPK1, KAT2B, CDA, HINT1, MMP12, S100A9, AR, ABO, BAX, CHEK1, ANXA5, PDK2, NR3C2, RARB, HSP90AB1, NCOA2, ALDH2, PPIA, KIF11, PPARG, ODC1, THRB, ESR1, ATOX1, CASP3, PTGS2, LGALS9, SHBG, TGFBR2, AMY1A, VEGFA, LCK, IFNG, MAPKAPK2, SETD7, ARHGAP1, PRKACA, PTPN11, GSTM1, BCL2L1, NFKBIA, HIF1A, NR1H2, TGFBR1, IL2, SRC, PDE3B, AKR1C3, AKR1B1, BIRC7, CYP1B1, ADRB2, APOA2, PIK3CG, RARA, LSS, WAS, LGALS4, PTPRS, VDR, ZAP70, DPP4, RARG, HNMT, ADRB1, CYP1A1, NCOA1, PLK1, ABCB1, GBA1, KCNH2, LCN2, NOS2, FABP4, MAP3K1, ALB, GSK3B, REN, PRSS1, XIAP, LTA4H, ITK, AKR1C1, DRD4, MAOB, MMP3, ADK, HSD11B1, PIM1, CES1, GSTP1, PARP1, CCNA2, GCK, RXRA, CCL5, MMP2, DCK
